Paper: PMC10522711
Gene lists read by software from the paper's tables and supplementary files (Rummagene). Names were converted to human gene symbols, whatever the organism studied; row order is not kept.

Column: 41467_2023_41737_MOESM4_ESM.xlsx-Figure_1-1B
Caption: Source Data
Genes (32): ACSL5 ACSS2 B2M BUB3 CCDC86 CD274 CDCA8 CKB CTNNBIP1 DAG1 DTX3L ECHDC1 ECI1 ERAP1 HMGCR IRF1 KDM5B MAPRE1 NLRC5 NXN PARP12 PARP14 PARP9 PNRC1 PPP1R26 PSMB8 RFC2 TAPBP UBA7 UBE2L6 WDR81 XAF1

Column: 41467_2023_41737_MOESM4_ESM.xlsx-Figure_7-7B
Caption: Source Data
Genes (1232): ABCA1 ABCB4 ABCB6 ABCG1 ABL2 ACACB ACOT13 ACOX1 ACSL4 ACSL5 ACSS2 ACTB ACTL6A ACTN4 ACVRL1 ADAM10 ADAM12 ADAM17 ADAMTS12 ADCYAP1 ADIPOQ ADIPOR1 ADIPOR2 ADM2 AEBP1 AGER AGPAT2 AGT AGTR1 AHR AIF1 AIM2 AIP AIRE AKR1B1 AKT1 ALDH1A1 ALDH1A2 ALOX15 AMBRA1 ANGPT2 ANXA1 ANXA7 APC APEX1 APLN APLNR APOA1 APOE APP AR AREG ARHGAP21 ARHGAP31 ARHGAP5 ARHGDIG ARID4A ARID4B ARID5A ARNT2 ARRB1 ARRB2 ASCL1 ASXL1 ASXL2 ATF1 ATF2 ATF3 ATF4 ATG7 ATIC ATP2B2 ATP7B ATP8A2 AXL BACH2 BCL11B BCL6 BCOR BDNF BHLHE40 BMAL1 BMP10 BMP15 BMP2 BMP4 BMP6 BMP7 BNIP3L BRCA1 BRD2 BRD4 BRMS1 BSG BTG2 BTNL2 C3AR1 C5AR1 CA4 CA9 CALCA CALR CAMK2D CARM1 CASP1 CASP3 CASR CASZ1 CAV1 CBFB CBX5 CCAR1 CCK CCL11 CCL19 CCL2 CCN1 CCN2 CCN5 CCNC CCND1 CCNE1 CCR2 CCR5 CD2 CD24 CD38 CD4 CD40 CD44 CD47 CD53 CD69 CD81 CDK19 CDK2 CDK4 CDK9 CDKN1A CDKN2A CDX2 CEACAM1 CEBPA CEBPB CEBPD CEBPE CFB CFTR CHADL CHCHD5 CHD4 CHUK CIDEC CIP2A CITED2 CKAP2L CLDN7 CLEC10A CLEC11A CLEC1B CLEC4G CLEC7A CLOCK CLU CMKLR1 CNR1 CNR2 CNTF COL17A1 COL18A1 COL4A3 COL5A1 COL6A1 COL9A1 COLQ COMMD3-BMI1 COP1 COPS5 CORT COX4I1 CPE CR1L CREB1 CREB3L4 CREBBP CREM CRIPTO CRKL CRY1 CRYAB CSF1 CSF1R CSF2 CSF3 CSHL1 CSNK2A1 CTBP1 CTCF CTF1 CTLA4 CTNNB1 CTNNBIP1 CTR9 CTSG CTSS CUL3 CUX1 CX3CL1 CXCL10 CXCL12 CXCL8 CXCR2 CXCR3 CXCR4 CYB5R4 CYBB CYP19A1 CYP1A2 CYP1B1 CYP27A1 CYP3A4 CYP51A1 CYP7A1 DAB1 DACH1 DBI DBP DCAF1 DCLK1 DCN DCX DDIT3 DDIT4 DDR1 DDR2 DDX25 DEF6 DGAT1 DGCR8 DICER1 DIO3 DKK1 DLL4 DLX5 DLX6 DMD DMP1 DMRT1 DNASE2 DNMT1 DNMT3A DNMT3B DOT1L DPP4 DSCAM DSCAML1 DSP DUOX1 DUSP1 DUSP10 DUSP11 DUSP14 DUSP4 DYRK1A DYSF E2F1 E2F2 E2F3 E2F4 E2F6 E2F8 EBF1 EBF2 EDA EDN1 EDNRA EEF2K EFNA2 EFNB2 EGF EGFR EGLN1 EGR1 EGR2 EGR3 EHF EHMT1 EHMT2 EIF3E EIF4E EIF4EBP2 EIF4EBP3 ELAVL1 ELF1 ELF3 ELN ELOVL3 ELOVL5 EN1 ENG ENPP2 EOMES EP300 EP400 EPAS1 EPO EPRS1 ERBB2 ERBB3 ERBB4 ERCC4 ERG ESR1 ESR2 ESRRA ETS1 ETS2 ETV1 ETV5 EWSR1 EXT1 EZH2 F2 F2R F2RL1 F3 FA2H FABP2 FABP4 FABP5 FANCC FANCD2 FAS FASN FAT1 FBN1 FBXO32 FBXW7 FDFT1 FEV FFAR3 FGF1 FGF10 FGF19 FGF2 FGF4 FGF7 FGF8 FGFR1 FGFR2 FGFR3 FGFR4 FHL2 FKBP10 FKBP4 FMO3 FMR1 FN1 FNIP1 FOS FOSL1 FOSL2 FOXA1 FOXA2 FOXC2 FOXL2 FOXM1 FOXO1 FOXO3 FOXO4 FOXP1 FOXP3 FST FTH1 FUT8 FYN FZD8 FZR1 GAB2 GABARAP GABARAPL1 GABARAPL2 GADD45G GALNT6 GAS6 GATA1 GATA2 GATA3 GATA4 GATA5 GATA6 GCG GDF11 GDF2 GDF9 GH1 GHR GIP GJA1 GLI1 GLIS2 GLP1R GMNN GNAQ GPAT3 GPR37 GPS2 GPX8 GRB10 GRIN3A GRK2 GSK3B GSN GSR GSTO1 GTF2IRD1 H1-6 H2AZ1 HAND1 HAND2 HAS1 HAVCR1 HBB HCAR1 HCAR2 HDAC1 HDAC2 HDAC3 HDAC4 HDAC5 HES1 HEY1 HGF HIC1 HIF1A HIPK2 HLF HMGA1 HMGA2 HMOX1 HNF1A HNF1B HNF4A HNRNPA2B1 HNRNPAB HNRNPK HNRNPR HOXA10 HOXA11 HOXA13 HOXA3 HOXA7 HOXA9 HOXB13 HOXB3 HOXB5 HOXC6 HOXC8 HOXD10 HOXD8 HOXD9 HRAS HRH3 HSD11B1 HSF1 HSPA5 HSPA9 HSPB1 HTRA1 HTT HYAL1 ICOS ID1 ID2 ID3 IDH1 IFNAR1 IFNB1 IFNG IFT88 IGF1 IGF1R IGF2 IGFBP2 IGFBP4 IHH IKBKB IKBKG IKZF1 IKZF2 IL10 IL10RA IL11 IL11RA IL12A IL12B IL13 IL15 IL15RA IL17A IL17F IL19 IL1A IL1B IL1R1 IL2 IL21 IL22 IL25 IL2RG IL3 IL31 IL33 IL36G IL4 IL4R IL5 IL6 IL6R IL7 IL7R IL9 ILF3 INHA INHBA INS INSIG1 INSIG2 INSR IQGAP1 IRAK1 IRF2 IRF2BP2 IRF4 IRF6 IRF8 IRS1 IRS2 ISL1 ISLR ITGA1 ITGA11 ITGA2 ITGA3 ITGA5 ITGA6 ITGAV ITGB1 ITGB3 ITGB5 ITGB6 ITIH1 ITK JAK2 JUN JUNB JUND KAT2A KAT6A KCNIP3 KCNJ10 KCNK9 KCNN4 KDM1A KDM2B KDM3A KDM3B KDM4A KDM5B KDM6A KDM6B KDM8 KEAP1 KIF1B KIF3A KITLG KLF11 KLF13 KLF15 KLF2 KLF3 KLF4 KLF5 KLF6 KLK5 KMT2A KMT2D KNG1 KRAS KRIT1 L1CAM LAMC1 LAT2 LCN2 LDB1 LDLR LECT2 LEF1 LEP LEPR LGALS1 LGALS3 LGALS3BP LGI1 LGR4 LGR5 LHX1 LIF LIN28A LIN9 LIPE LIPG LLGL2 LMNA LMNB1 LMO2 LOX LOXL1 LPIN1 LPL LRAT LRP1 LRP6 LRPAP1 LRRC8C LTA LTB LTB4R LTBR LYL1 MACROH2A1 MAF MAFB MAP2K1 MAP2K3 MAP2K4 MAP2K5 MAP2K6 MAP2K7 MAP3K1 MAP3K14 MAP3K3 MAP3K4 MAP3K7 MAP3K8 MAPK1 MAPK11 MAPK12 MAPK14 MAPK3 MAPK7 MAPK8 MAPK9 MAPKAP1 MAPKAPK2 MAPT MARK2 MAS1 MAX MBD2 MBOAT7 MBTD1 MBTPS1 MECP2 MED1 MED13 MED28 MEDAG MEF2A MEF2C MEF2D MEOX2 MERTK MET MEX3A MFAP5 MFSD2A MGAT3 MGLL MIF MITF MKNK1 MLX MMP1 MMP2 MMP9 MOGAT1 MRTFA MRTFB MSC MST1 MTA1 MTA2 MTA3 MTDH MTOR MTTP MUC1 MUC4 MXD1 MXI1 MYB MYBL2 MYC MYCN MYD88 MYF6 MYOC MYOCD MYOD1 MYOF MYRF MYT1 MYZAP NAA10 NAB2 NAE1 NAMPT NANOG NBEAL2 NCOA1 NCOA2 NCOA3 NCOA6 NCOR1 NCOR2 NCSTN NDST2 NDUFA13 NEDD9 NEIL2 NEK6 NEK7 NELFA NELFCD NELFE NEUROG1 NEUROG3 NFAT5 NFATC1 NFATC2 NFATC3 NFE2L2 NFIA NFIL3 NFIX NFKB1 NFKB2 NFKBIA NFYA NFYB NGF NGFR NKX2-1 NKX2-3 NMNAT1 NMU NOG NOS1 NOS2 NOS3 NOSTRIN NOTCH1 NOTCH2 NOTCH3 NOTCH4 NOX5 NPC1 NPC1L1 NPC2 NPPA NPPB NPPC NPR1 NPY NQO1 NR0B2 NR1D1 NR1D2 NR1H2 NR1H3 NR1H4 NR1I2 NR1I3 NR3C1 NR3C2 NR4A1 NR4A2 NR4A3 NRAS NREP NRG1 NRG4 NRIP1 NSUN6 NT5E NTN1 NTRK2 NUDT21 NUMB NUPR1 OBP2B OGA OGT OLR1 ONECUT1 ONECUT2 ORAI1 OSBPL8 OSM OSMR OTX2 OXT P2RY1 P2RY6 PA2G4 PAK4 PARP1 PARP2 PARPBP PAX3 PAX6 PAX7 PCLAF PCYT1A PCYT2 PDCD1 PDCD10 PDCD4 PDE8A PDGFA PDGFB PDGFC PDGFRA PDGFRB PDK2 PDK4 PDLIM2 PDX1 PECAM1 PELP1 PEX5L PF4 PFKFB3 PGF PGR PHLPP1 PIAS1 PIAS2 PIK3CA PIK3R1 PIK3R2 PIN1 PITX2 PKP2 PLA2G2D PLAG1 PLAGL1 PLAT PLAU PLCG2 PLG PLIN2 PLK1 PLK4 PML PMP22 PNPLA2 POMGNT1 POR POSTN POU2F1 POU2F2 POU4F1 POU5F1 PPARA PPARD PPARG PPARGC1A PPIF PPP1CA PPP2R2A PPP3CA PPP3R1 PPP4R3A PPP4R3B PRDM1 PRKAA1 PRKAA2 PRKCA PRKCB PRKCD PRKCE PRKCG PRKCZ PRKD1 PRKDC PRKG1 PRKG2 PRL PRMT1 PRMT5 PROC PROCR PROM1 PSEN1 PSEN2 PSMB11 PSMC3IP PTEN PTF1A PTGDR2 PTGER1 PTGER2 PTGER4 PTGIR PTGS1 PTGS2 PTH PTH1R PTHLH PTK2 PTK2B PTN PTPN11 PTPRJ PTX3 QKI QRFP RABL6 RAC1 RAD21 RAF1 RAG2 RARA RARB RARG RARRES2 RASGRP4 RASSF1 RB1 RBL1 RBL2 RBP1 RBPJ RCAN1 REL RELA RELB RELN REN RET RETN RETNLB RGCC RGS10 RGS2 RGS4 RHO RHOA RIPK2 RLN2 RNF138 RNF31 ROCK1 ROR1 RORA RORC RPL13A RPS6KA3 RPS6KA4 RPS6KA5 RPS6KB1 RPTOR RTKN RUNX1 RUNX2 RUNX3 RXRA RXRB RYK S100A10 S100A4 S100A6 S100A8 S100A9 S1PR1 S1PR2 SAA1 SAMSN1 SASH1 SAT1 SATB1 SAV1 SCAP SCARB1 SCD SCGB1A1 SDHB SEMA7A SERPINE1 SERPINE2 SERPINF1 SETD2 SFRP1 SFRP2 SFTPA1 SFTPD SGK1 SH3TC2 SHC1 SHH SIM1 SIM2 SIN3A SIRT1 SIRT2 SIRT6 SIX2 SIX5 SLC13A1 SLC2A4 SLC30A7 SLC39A14 SMAD2 SMAD3 SMAD7 SMARCA2 SMARCA4 SMARCA5 SMARCB1 SMARCD3 SMARCE1 SMO SMOC2 SMPD1 SNAI1 SNCA SNCG SOCS6 SOD1 SOD2 SOD3 SOST SOX1 SOX10 SOX11 SOX2 SOX3 SOX4 SOX9 SP1 SP3 SPARC SPDEF SPHK1 SPI1 SPIB SPP1 SPRY1 SPRY2 SRC SREBF1 SREBF2 SRF SRSF2 SS18 SSTR2 ST13 ST6GAL1 STAR STAT1 STAT3 STAT4 STAT5A STAT5B STAT6 STIM1 STING1 STK3 STK4 STK40 STS SULT1E1 SUMO2 SUMO3 SUPT16H SUV39H1 SUZ12 SYK SYVN1 TAB1 TAC1 TAF4 TAL1 TARBP2 TARDBP TASP1 TBX2 TBX21 TBX5 TCF12 TCF3 TCF4 TCF7L2 TCL1A TEAD1 TEAD2 TEAD3 TEAD4 TEC TEF TEK TENM1 TERT TET2 TET3 TFAM TFAP2A TFAP2C TFR2 TFRC TG TGFA TGFB1 TGFB2 TGFB3 TGFBR1 TGFBR2 TGFBR3 TGM2 THPO THRA THRB TIGIT TIMP1 TLR2 TLR4 TLR5 TLR9 TLX1 TMPO TNC TNF TNFAIP6 TNFRSF10B TNFRSF11A TNFRSF11B TNFRSF12A TNFRSF1A TNFRSF4 TNFRSF6B TNFSF10 TNFSF11 TNFSF12 TNFSF14 TNFSF4 TNFSF9 TOB1 TP53 TP63 TP73 TPH1 TPM3 TPSD1 TRAF2 TRAF3IP2 TRAIP TREM1 TREM2 TRIB1 TRIB3 TRIM24 TRPA1 TRPS1 TRPV1 TRPV4 TSC1 TSC2 TSHZ3 TWIST1 TWIST2 TXNIP TXNRD1 UBASH3A UCHL3 UCP1 UCP2 UNC5B UPF2 USF1 USP19 USP4 UXT VCAN VDR VEGFA VGLL3 VHL VIP VIPAS39 VSIR WNT1 WNT3A WNT5A WNT7A WT1 WWOX WWTR1 XDH YAP1 YWHAQ YY1 YY2 ZBED6 ZBTB10 ZBTB16 ZBTB17 ZBTB20 ZBTB7B ZC3H12A ZC3H12C ZEB1 ZEB2 ZFP36 ZFPM1 ZMPSTE24 ZNF106 ZNF217 ZNF281 ZNF503 ZNF521
